Gene lists read by software from the paper's tables and supplementary files (Rummagene). Names were converted to human gene symbols, whatever the organism studied; row order is not kept.

Genes (1460): AAR2 AARS1 AARS2 AATF ABCA1 ABCF1 ABHD18 ABLIM1 ABTB3 ACACA ACAD11 ACAP1 ACD ACKR1 ACO1 ACSL1 ACSS1 ACTR5 ADA ADAM28 ADARB1 ADGRE2 ADRM1 ADSL AFF3 AFG3L2 AGMAT AGTPBP1 AHCYL2 AHDC1 AHSA1 AIP AKR1B1 AKT3 ALDH18A1 ALDOC ALG14 ALG8 ALG9 ALKBH3 ALPL AMER1 AMFR ANAPC5 ANGEL1 ANKAR ANKRD40 ANKRD9 ANKZF1 ANP32A ANTKMT ANXA6 AP2A2 AP4B1 APBA2 APEH APEX1 APEX2 APMAP APOBEC3D AQP9 ARF1 ARHGEF18 ARHGEF5 ARHGEF7 ARID4A ARL11 ARL2 ARL6IP6 ARMC5 ARRDC2 ARRDC3 ARRDC5 ASAH1 ASB1 ASCC1 ASIC1 ASL ASPSCR1 ASS1 ASTN2 ATG101 ATG4D ATIC ATP1A1 ATP5F1A ATP6V0B ATP6V1A ATXN1 ATXN2 ATXN2L ATXN7L2 ATXN7L3B AUP1 AVEN AVIL AXIN1 B3GALNT2 B3GALT6 BABAM2 BACH2 BAG5 BANF1 BANK1 BAZ1B BBOF1 BBS1 BBS2 BCAS4 BCAT2 BCL11A BCL11B BCL6 BCL7C BCS1L BDH1 BEND5 BFAR BIN1 BLCAP BLK BMS1 BNIP3L BOP1 BRD9 BRI3 BRPF1 BTBD2 BTN2A1 BTN3A2 BTN3A3 BUD23 C1RL C1orf122 C1orf50 C1orf87 C2CD2 C2CD2L C2orf42 C3orf62 C5AR2 C8orf33 CA1 CA4 CACNG1 CALM1 CAMK2G CAPN10 CAPRIN2 CARD8 CARMIL2 CARNS1 CASP8 CASQ2 CBLB CBX5 CCAR2 CCDC102A CCDC106 CCDC142 CCDC86 CCDC88C CCNB1IP1 CCND2 CCNDBP1 CCNH CCNT1 CCPG1 CCR7 CCT3 CCT7 CCT8 CD19 CD22 CD247 CD248 CD27 CD300LF CD302 CD320 CD36 CD3E CD40LG CD46 CD5 CD7 CD72 CD74 CD79A CD79B CD83 CD8A CD93 CD96 CD99L2 CDC23 CDC25B CDC42EP1 CDC42EP3 CDHR3 CDIPT CDK10 CDK2 CDK4 CDK5R1 CDK5RAP1 CDK9 CDKN1B CDKN2C CDKN2D CEBPB CEBPD CENPT CENPX CEP131 CEP15 CEP162 CEP164 CEP41 CERS6 CES2 CFAP298 CFAP410 CFH CFI CHAMP1 CHD1L CHD4 CHD5 CHI3L2 CHMP1B CHMP3 CHMP4A CHMP7 CHPT1 CHST13 CHST15 CHUK CIAPIN1 CKAP5 CLCC1 CLCN6 CLCN7 CLEC16A CLIC3 CLSTN1 CLSTN3 CMTM4 CMTM6 CNDP2 CNEP1R1 CNOT1 CNOT11 CNOT4 CNPY4 CNR1 COG2 COPS6 COPS7B COQ9 COX10 CPD CPEB2 CPQ CPSF1 CPSF3 CPSF4 CR1 CR2 CRADD CREB5 CREG1 CRELD1 CRIPT CRTC3 CRY2 CRYGS CRYZL1 CSF2RB CSNK1E CSTF2 CSTF3 CTBP1 CTBS CTNNAL1 CTNNBL1 CTPS2 CTSS CUL9 CUTA CWF19L1 CXCR2 CXCR4 CXCR5 CXXC1 CXXC5 CYB561A3 CYB5B CYFIP2 CYP1B1 CYP4F3 CYSTM1 CZIB D2HGDH DAAM1 DAP DAXX DAZAP1 DBNDD1 DCAF1 DCAF16 DCAF7 DCAF8 DCAKD DCHS1 DCP1A DCPS DCTN1 DCTN5 DCTPP1 DDHD2 DDIT3 DDX10 DDX19B DDX24 DDX27 DDX39A DDX39B DDX56 DDX60L DENND10 DENND11 DENND2D DENND3 DENND4C DENND5A DENND5B DFFA DGKA DGKD DGKQ DHPS DHRS13 DHX30 DHX37 DIABLO DIDO1 DKC1 DLGAP4 DMAP1 DMRTB1 DMWD DMXL2 DNAAF10 DNAAF11 DNAH1 DNAJA3 DNAJC30 DNAJC7 DNHD1 DOCK3 DPAGT1 DPH2 DPH3 DRC4 DRG1 DROSHA DSC2 DTX3 DUSP1 DVL2 DYDC2 DYNC1H1 DYNC2I2 DZIP1L E2F5 E4F1 EBF1 EBNA1BP2 ECH1 ECHDC2 ECHS1 ECI2 ECPAS EDC4 EDEM3 EDF1 EEIG1 EFEMP2 EHBP1 EIF1 EIF1B EIF2B3 EIF2B4 EIF3G EIF4A1 EIF4E3 EIF4G1 EIF6 ELMOD2 ELOVL4 ELP6 EMC3 EML3 ENO3 ENTPD1 ENTR1 EP400 EPHB6 EPHX2 EPRS1 ERCC5 ERGIC3 ESYT1 ESYT2 ETS2 EVI2B EVL EWSR1 EXOC2 EXOC6 EXOC7 EXOSC10 EXOSC5 EXOSC6 EXOSC9 EZR F2RL1 FAAP100 FAF1 FAM120C FAM174A FAM174B FAM234A FAM241A FAM8A1 FAM91A1 FANCG FARS2 FASTK FASTKD4 FBLN2 FBXL13 FBXL5 FBXO21 FBXO31 FBXO38 FBXO9 FCER2 FCGBP FCGR2A FCMR FCRL3 FCRL5 FCRLA FCSK FFAR2 FH FHIP2B FIBP FKBP2 FLAD1 FLNB FLVCR2 FMNL3 FMO2 FN3KRP FNDC3B FNIP1 FOS FOSL2 FOXJ3 FPR1 FPR2 FRAT2 FTO FTSJ1 FYN GAB2 GABARAPL2 GABBR1 GAD1 GALK2 GANAB GAR1 GART GASK1B GATD1 GBGT1 GCA GCC1 GCDH GCN1 GEMIN4 GFOD2 GFUS GGA2 GHDC GIMAP5 GIPC1 GLG1 GLOD4 GLRX5 GLUL GMEB2 GNAQ GNE GNG10 GNG7 GOLGA3 GOLGA8A GOLGB1 GON4L GOT1 GOT2 GPANK1 GPATCH4 GPKOW GPN2 GPR146 GPR18 GPR27 GRAP GRHL3 GRWD1 GTF3C2 GTF3C5 GTPBP3 GTPBP4 GTPBP6 GUCA2A GUSB GZMB H1-0 H2AC25 H2AC6 H2BC18 H4C15 HACL2 HAPLN2 HAPSTR1 HARS1 HAS3 HAUS4 HAUS7 HCAR2 HCAR3 HCFC1 HCK HCST HDAC1 HDHD3 HECW2 HELZ HEMK2 HIBCH HIC2 HIP1R HIPK2 HIPK3 HIRIP3 HK2 HK3 HLA-DMB HLA-DOA HLA-DOB HMBS HMCES HMGA1 HMGB2 HMGCR HNRNPD HNRNPH1 HNRNPM HSD17B11 HSP90AB1 HSPA6 HTT HYCC2 HYDIN ICAM2 ICAM4 ID3 IDH2 IDH3A IDH3B IDUA IFFO2 IFNGR1 IFNGR2 IFNLR1 IFT172 IFT52 IGFBP7 IGFL3 IKBIP IKBKB IKBKE IL11RA IL13RA1 IL15 IL21R IL23A IL27RA IL2RA IL2RG IL40 IL6R ILF2 ILF3 IMMT IMP3 IMP4 IMPDH2 INHBA INO80 INPP5B INSC INTS5 INTS7 INTS9 INVS IPO9 IQCN IQSEC2 IRAG2 IRF4 IRS2 ISCU ITFG2 ITGB7 ITM2C ITPKB ITPR3 JADE1 JADE2 JMJD7-PLA2G4B JOSD1 JPH2 JTB JUNB KALRN KANSL1 KANSL3 KARS1 KAT2A KAT2B KAT6B KBTBD2 KCNE3 KCNG1 KCNH1 KCNJ12 KCNJ2 KCNK13 KCNK3 KDM1A KDM2B KIAA1328 KIFC2 KIRREL3 KLF1 KLF6 KLHDC3 KLHDC7A KLHL2 KLHL3 KMO KMT2A KPNA6 KRABD3 KRI1 L3MBTL2 LAGE3 LAMA5 LAMC1 LAMP2 LAMTOR1 LAPTM4A LARGE1 LARS1 LAS1L LASP1NB LAT LAT2 LBH LBHD1 LCK LCMT1 LDLRAP1 LEF1 LENG8 LEO1 LGI2 LGMN LIAT1 LIG1 LILRB2 LIME1 LIMS2 LMAN2 LMBRD1 LMF2 LMO2 LNPEP LONP1 LPGAT1 LPXN LRCH3 LRPPRC LRRC47 LRRN3 LSM10 LSM2 LSM4 LSMEM1 LSS LTBP3 LUC7L LUZP1 LYPLA1 LYRM7 LYSMD4 LZTR1 MACIR MAGED1 MAN1C1 MAN2A1 MANSC1 MAP1LC3B MAP2K3 MAP3K20 MAP4K1 MAP6D1 MAPK14 MAPRE2 MARCHF5 MARCKS MBD3 MBOAT1 MC1R MCCC1 MCM5 MCM7 MCRIP1 MCRS1 MDC1 MDFIC MED15 MED22 MEF2C MEPCE METTL1 METTL13 METTL16 MFGE8 MFSD2B MGA MGAM MGAT5 MGMT MIB2 MICAL2 MIEF1 MIF MIGA2 MKNK1 MLEC MLLT11 MLLT6 MMP25 MMS19 MNDA MORC2 MORN3 MOV10 MPHOSPH8 MPP1 MPRIP MPST MPV17 MRM3 MRPL12 MRPL2 MRPL24 MRPL38 MRPL41 MRPL48 MRPS10 MRPS2 MRPS24 MRPS5 MRPS9 MSRB1 MTA1 MTARC1 MTFP1 MTMR4 MTNAP1 MTOR MVD MXD1 MXI1 MYBBP1A MYCBP2 MYD88 MYH3 MYO18A MYO9A MZF1 NABP1 NADK NAIP NAMPT NASP NAT10 NAT9 NAXE NCALD NCAPH2 NCF4 NCKAP5 NCOA3 NCOA5 NCOR2 NCR3 NDUFA9 NDUFB11 NDUFB8 NDUFS3 NDUFS8 NDUFV1 NEK8 NELFB NELFCD NEO1 NEURL4 NFATC2IP NFE2 NFKBIE NFX1 NHLH1 NHP2 NIBAN3 NICN1 NINJ1 NIPAL3 NMRAL1 NMT2 NOD2 NOG NOL6 NONO NOP14 NOP2 NOP53 NOP56 NPAT NPC1 NPIPA1 NPIPB8 NPL NPRL2 NPY5R NRBP2 NREP NSMCE1 NSMF NSUN2 NSUN5 NSUN7 NT5C NT5E NUCLEOLIN NUDC NUDCD3 NUMA1 NUMB NUP133 NUP205 NUP210 NUP214 NUP85 NUP88 NXF1 OAT ODF2 OGFOD1 OR2W3 OR7G2 ORC5 OSBPL10 OSBPL7 OSER1 OSM OTULINL P2RY13 P2RY8 PAAF1 PAF1 PAFAH1B3 PAFAH2 PAICS PAN2 PAOX PAQR8 PARN PARP1 PAXX PBDC1 PCCB PCED1A PCGF1 PCNT PCSK7 PDCD2L PDCL PDE7A PDGFRB PELI1 PELP1 PEX11B PEX14 PEX6 PFAS PFKFB3 PFKFB4 PFKP PGAP3 PGGT1B PGM2 PGM3 PGRMC1 PGS1 PHB1 PHGDH PI3 PI4KA PIGU PIK3C2B PINK1 PIP4P2 PISD PITPNC1 PJA1 PKD1 PLAAT4 PLAC8 PLBD1 PLCG1 PLCH2 PLCXD1 PLEK2 PLEKHF1 PLEKHG2 PLXNA1 PLXNC1 PMPCA PNOC PNPLA7 POC1B POGK POGZ POLD1 POLD2 POLR1B POLR1C POLR1E POLR3A POLR3B POLR3C POLR3H POLRMT POMGNT1 POMT1 POP1 POU2AF1 PPARGC1B PPHLN1 PPIA PPIE PPIH PPM1A PPP1R13B PPP1R16B PPP1R3D PPP2R1A PPP2R5D PPP3CA PPP3CC PPP3R1 PPP4R1 PPRC1 PRAG1 PRDM11 PRDX3 PRDX5 PRELID3B PRF1 PRKCQ PRMT1 PROK2 PRPF19 PRPF3 PRPF31 PRPF4 PRR3 PRRC2B PSEN1 PSMA5 PSMC5 PSMD1 PSME3 PTBP1 PTDSS1 PTGES3L-AARSD1 PTGR3 PTGS2 PTK2 PTPN20 PTPRA PTPRC PTPRCAP PTPRE PTTG1IP PUF60 PUS1 PVRIG PWP1 PWWP2B PYGB PYM1 QPCT QRICH1 RAB11FIP3 RAB12 RAB27A RAB31 RAB3GAP1 RAB3IL1 RAB5IF RABGAP1 RAF1 RANBP1 RANGAP1 RAP2B RAPGEF6 RASA3 RASAL3 RASGRP3 RASSF7 RBBP4 RBBP7 RBM10 RBM14 RBM47 RBM4B RBM6 RBMX RBSN RCC2 RCE1 RDH13 REM2 REX1BD RFTN1 RFX5 RGMA RGS14 RHCE RHOBTB3 RILPL2 RING1 RINL RIT1 RITA1 RLIM RNASEH1 RNASEH2C RNF121 RNF130 RNF144B RNF146 RNF149 RNF175 RNF20 RNMT RNPS1 RP9 RPAIN RPAP1 RPL23A RPL28 RPRD2 RPUSD2 RPUSD3 RPUSD4 RRAGD RRM1 RRM2B RRP36 RRP8 RSAD1 RTBDN RTCB RTL10 RTN3 RUSF1 S100A6 SAAL1 SAC3D1 SAE1 SAFB2 SAMM50 SAP18 SAT1 SBK1 SCGN SCRIB SDAD1 SDHA SEC16A SEC24C SEC31A SEL1L3 SELENOK SEMA4F SEPTIN1 SEPTIN11 SEPTIN9 SERGEF SERINC5 SERPINA10 SERPINE2 SERPINF1 SETBP1 SETD1A SETD6 SETDB1 SF3A3 SF3B2 SFI1 SFT2D3 SGSM1 SGSM2 SGSM3 SH2B1 SH3GLB1 SHISAL2A SHMT2 SIAH2 SIDT1 SIGLEC9 SIPA1L2 SIRPA SIRPG SIRT4 SKAP1 SLAMF6 SLC11A1 SLC15A4 SLC16A10 SLC16A5 SLC16A6 SLC19A2 SLC22A15 SLC22A4 SLC25A1 SLC25A14 SLC25A28 SLC25A37 SLC29A2 SLC2A11 SLC30A1 SLC30A7 SLC35F5 SLC37A3 SLC37A4 SLC38A1 SLC40A1 SLC41A1 SLC45A1 SLC5A6 SLC66A2 SLC7A6 SLF2 SLPI SMAGP SMARCAL1 SMARCB1 SMARCC1 SMARCD1 SMPD1 SMPDL3A SNCA SNRNP25 SNRNP40 SNRNP48 SNRNP70 SNRPA SNRPA1 SNRPN SNX3 SNX8 SOCS3 SP140 SPECC1L SPG7 SPIB SPIN2B SPOCK2 SPOUT1 SPRTN SPTAN1 SRGN SRP68 SRRT SRXN1 ST3GAL6 ST6GAL1 ST8SIA4 STAP1 STAT5B STEAP4 STIP1 STMN1 STMN3 STRBP STRC STT3A STX3 SULT1B1 SUMF2 SUN2 SUPT16H SUPT5H SURF6 SUSD6 SUV39H1 SV2A TAF1C TAF6L TAF9 TANK TATDN2 TBC1D10C TCEA2 TCEAL3 TCF3 TCF4 TCL1A TCL1B TCTN1 TDP2 TDRD9 TECR TENT4A TERF2 TEX10 TEX264 TFDP1 TGFBR3 TGIF2 THBD THBS1 THEM6 THOC1 THOP1 TIMELESS TIMM10B TLE5 TLR2 TLR6 TLR8 TM6SF1 TMBIM4 TMC3 TMC6 TMEM109 TMEM11 TMEM121B TMEM167B TMEM175 TMEM177 TMEM203 TMEM94 TMOD1 TMPRSS9 TMSB10 TNFAIP1 TNFRSF10B TNFRSF10C TNFRSF13C TNFRSF9 TNFSF8 TNIK TNPO2 TOMM40 TOP2B TOP6BL TOX2 TP53BP1 TPM2 TRABD2A TRAF2 TRAF3IP3 TRAF5 TRAPPC6A TRIM23 TRIM28 TRIM44 TRIM48 TRIM49D2 TRIM58 TRIM65 TRMT1 TRPC5 TRPV2 TRRAP TSC1 TSEN2 TSEN34 TSEN54 TSLIG3A TSLIG3B TSPAN32 TSPO TSPYL2 TSR1 TSR2 TSTD1 TTC21A TTC23 TTC27 TTC3 TTC31 TTC32 TTC38 TTC4 TTI2 TUBB TUBGCP6 TUT1 TUT4 TXK TXLNA TXNRD1 UBALD2 UBASH3A UBE2D3 UBE2L3 UBE2W UBE2Z UBQLN4 UBR7 UCKL1 UFSP2 UGT1A3 UNC5B UQCC1 USP11 USP14 USP15 USP47 USP5 USP51 UST UTP14A UTP4 VAMP2 VARS1 VDAC1 VDAC3 VEGFB VGLL4 VHL VMP1 VNN2 VPREB3 VPS33B VPS45 WBP11 WDCP WDR18 WDR24 WDR26 WDR35 WDR4 WDR46 WDR48 WDR5 WDR54 WDR55 WDR6 WFS1 WIPI1 WLS XAB2 XPO5 XRCC6 XYLT2 YAF2 YARS1 YOD1 YTHDF1 ZAP70 ZBTB20 ZBTB24 ZBTB34 ZBTB4 ZBTB40 ZBTB42 ZBTB44 ZBTB7B ZBTB9 ZC3HC1 ZCWPW1 ZDHHC4 ZDHHC8 ZFP36 ZFP90 ZFYVE16 ZMAT2 ZMYM3 ZNF142 ZNF175 ZNF211 ZNF266 ZNF275 ZNF296 ZNF317 ZNF333 ZNF337 ZNF343 ZNF346 ZNF395 ZNF416 ZNF426 ZNF428 ZNF493 ZNF500 ZNF512 ZNF514 ZNF526 ZNF544 ZNF562 ZNF581 ZNF616 ZNF622 ZNF668 ZNF683 ZNF74 ZNF789 ZNF827 ZNF91 ZNG1E ZRSR2 ZSCAN18 ZSCAN2 ZW10
Column: ddy198_supp_st_3.xlsx-FDS_sig-Symbol
Caption: significantly associated with FDS (global FDR = 0.0028, Fig. 2, Table 3, Supplementary Material, **Table S3**)  Click here for additional data file

Genes (270): ABCB9 ACSS2 ADAM10 ALDH18A1 AMBRA1 ANGEL1 AP4E1 AP5M1 APOBEC3D APOBEC3H ARAF ARMC8 ARPC3 ASAP1 ASCC1 ASNSD1 ATP2A3 B3GALT6 BAHCC1 BBS1 BCAS1 C11orf58 C12orf76 C3orf38 C9orf72 CACNB3 CALR CAPN5 CAPZA2 CASP3 CASP8 CCDC112 CCDC126 CCDC88C CCNC CCRL2 CCT5 CDC25B CDKN2AIP CENPQ CFAP97 CGB3 CGRRF1 CHCHD7 CHD4 CHUK CIAO2A CIAO3 CLCN7 CLIP4 CNKSR3 COMMD8 CPEB2 CRLS1 CRTAP CSK CSMD1 CYB561D1 CYFIP2 CYP27C1 DCPH1 DCTN1 DDX59 DNAJB12 DPY19L1 DPY19L3 DUSP10 DYNLT3 EFCAB7 EFNB1 EID1 EIF4E3 EIF5 ELN ENTREP3 ERI3 ESM1 ESYT1 ETNK1 FAM241A FAM32A FAM47B FBXL18 FBXO48 FBXW10 FETUB FEZ2 FGD3 GCN1 GDI1 GNA13 GOLM2 GPCPD1 GPR19 GSKIP GUCA1A H2AC25 HCFC1R1 HIRIP3 HLA-DRB5 HNF1A HNRNPH2 IDH1 IFNGR1 IGFBP2 IL15 ILRUN IPO13 IRF2BP1 ITPKB ITPRID2 JMJD8 KCNIP3 KCNK10 KCNMB3 KIAA1210 KIF23 KLF9 KPNA1 LIG3 LONRF1 LPGAT1 LRSAM1 LTA LYRM2 MAGEA12 MAP3K14 MAP7D1 MARCKSL1 MAST3 MCM3 MEA1 MED30 MICALL1 MS4A7 MTHFD2 N4BP2L1 NAB1 NCOA7 NDRG3 NEK7 NELFA NICN1 NLRX1 NOMO2 NOP14 NRBP1 NUAK2 OPN3 OR1L8 OR8D1 ORMDL2 P3H1 PACS1 PBX2 PDK3 PDSS2 PGAP2 PHKG2 PHRF1 PI4KB PITRM1 PLA2G4C PLEKHB1 POLA2 POM121L12 PPP2CB PPP2R1A PRCC PRKACA PRKCSH PRRT3 PRSS57 PSMD9 PSME3 PTBP1 PTER PTPN2 PTPRN2 RAB6B RAB8B RASAL1 RAVER1 RBM23 RBM6 RDX REPIN1 RETREG3 RHEB RHOT2 RNF167 RPL10L SCAF4 SCRIB SEC22B SEC63 SELENOF SELENON SERP1 SF3B2 SF3B4 SH3BP1 SHPK SIDT1 SIGLEC5 SLAIN2 SLC23A2 SLC25A11 SLC40A1 SLC5A6 SMCHD1 SMIM13 SNAP47 SNF8 SNX2 SNX29 SPECC1L SPEF1 SPIDR SPOPL SPTAN1 STK17B STRADA SUN2 TACO1 TDRD10 TJP1 TLR2 TMEM123 TMEM263 TRAF2 TRIM47 TRNT1 TRRAP TSC2 TSNAX TTC1 TUFM UBE3C UBOX5 UBR3 UBXN4 UNC45A UNC45B USP36 VAMP4 VAMP7 VCP VCPIP1 VEGFB WAPL WDR17 YIF1A ZC3H14 ZDHHC5 ZFAND6 ZNF143 ZNF230 ZNF264 ZNF350 ZNF362 ZNF398 ZNF408 ZNF507 ZNF692 ZNF782 ZNF875 ZNF883 ZSWIM1 ZYG11B
Column: ddy198_supp_st_3.xlsx-GAA1_sig-Symbol
Caption: significantly associated with FDS (global FDR = 0.0028, Fig. 2, Table 3, Supplementary Material, **Table S3**)  Click here for additional data file

Genes (12): FCGBP LAMTOR1 LBH MYBBP1A NIBAN3 PGGT1B POU2F2 PPP1R13B SLC5A6 SMPDL3A TCF3 TNFRSF13C
Column: ddy198_supp_st_3.xlsx-Duration_sig-Symbol
Caption: significantly associated with FDS (global FDR = 0.0028, Fig. 2, Table 3, Supplementary Material, **Table S3**)  Click here for additional data file

Genes (9): AQP9 DDX47 FBXO31 MXD1 PPP3CC RPUSD2 STX3 TTC4 USP5
Column: ddy198.nxml--Gene
Caption: 1.91, pp = 1.0. The top hub genes for each module are listed in **Table 5**  Top hub genes for the magenta, red, and yellow modulesSTX3MXD1AQP9TTC4PPP3CCDDX47FBXO31USP5RPUSD2

Genes (806): ABCA1 ABCG1 ABHD2 ABHD5 ABLIM1 ACAD11 ACOT13 ACOX1 ACSL5 ACTN1 ACTR1B ACVR1B ACYP1 ADCY4 ADSL AGO4 AGPAT2 AK1 ALDH1A1 ANKRD13A ANKRD36B ANP32B ANPEP ANTXR2 ANXA2R AOAH AP3M2 AP4B1 APAF1 APH1B APLP2 APMAP APOBR AQP9 ARAP1 ARAP3 ARG1 ARHGAP9 ARHGEF3 ARHGEF40 ARID3A ARL4C ARMCX2 ARPC5L ASGR1 ASNS ATF7IP2 ATG14 ATG16L1 ATG16L2 ATG7 ATP6V0B ATP6V0E2 ATP6V1B2 ATXN7L3B AVIL BASP1 BCAS4 BCL11B BCL6 BCL7C BEND5 BEST1 BIN1 BLTP3B BMX BOLA3 BRD9 BRIX1 BST1 BTBD6 BTNL8 BUB3 C12orf57 C19orf12 C1QBP C1RL C3orf62 C5AR1 CA4 CARD11 CARD19 CBY1 CCDC102A CCL5 CCND2 CCR7 CD14 CD160 CD163 CD2 CD247 CD27 CD28 CD302 CD3D CD3G CD7 CD79A CD79B CD81 CD8A CD8B CD96 CDA CDC16 CDC25B CDK19 CDK4 CDK5R1 CDK5R2 CDK5RAP1 CDR2 CDRT4 CEACAM4 CEBPD CENPM CEP162 CEP41 CEP95 CFLAR CFP CHIC2 CHMP2A CHRNA10 CHST15 CKAP4 CLEC4E CMSS1 CMTM2 CNPY4 COP1 COQ3 CPQ CPSF4 CR1 CREBBP CRIP1 CRIP2 CRISPLD2 CRK CRTC3 CSF3R CSNK2A2 CTBS CTSS CXCL16 CYB5A CYB5B CYP4F3 CYRIA CYSTM1 DAP3 DAPK2 DCTPP1 DDHD2 DDX31 DDX47 DDX55 DEF8 DENND11 DENND2D DENND3 DIMT1 DNAJA3 DNAJB12 DNAJC9 DNMT1 DNTTIP1 DOCK10 DOCK5 DOK3 DPEP2 DPEP3 DPH2 DUSP1 DYRK2 DYSF EBNA1BP2 ECHDC2 ECHDC3 ECI2 ECRG4 EEF1AKMT3 EEIG1 EGLN1 EGR1 EIF2B2 EIF3D EIF3F EIF3H EIF3K ELP2 ELP6 EML4 ENO2 ENOSF1 ENTPD1 EOMES EPOR ERP29 ERV3-1 ESYT2 ETS1 EVA1B EVL EXOSC9 EXT1 EXTL3 F5 FAHD2A FAM13A FAM162A FAM171A1 FAM174A FAM193B FAM241B FAM53C FANCE FAR2 FARS2 FASLG FBL FBXL13 FBXL2 FBXL20 FBXO31 FBXO32 FCGBP FCGRT FCMR FCRL3 FES FKBP11 FKBP1A FNBP4 FOS FPR1 FRAT1 FSCN1 FTSJ1 G6PD GAB2 GABARAPL1 GAR1 GIMAP5 GIMAP6 GINS3 GJB1 GK GLIPR1 GLIPR2 GLT1D1 GMPS GNS GOLGA8B GOT1 GPAT3 GPD1L GPN1 GPR141 GPR18 GPR68 GRAP GSK3B GSN GTF3A GTPBP6 GZMK H2AC18 H2AC6 H2AJ H4C8 HABP4 HACD3 HADH HAL HEMK2 HK2 HK3 HMGCR HMGN1 HPSE HS1BP3 HSPA1A HSPE1 HTRA1 ICAM3 IDS IFNGR2 IGF2R IKBIP IL17RA IL1R2 IL21R IL27RA IL2RB IMP3 INKA2 INPP4B INTU IQSEC1 IRS2 ITGAM ITGB7 ITK ITM2A ITPR3 ITPRIP JAML JDP2 KCNJ15 KDM4B KDR KIAA0319L KIAA0513 KIAA0586 KIFAP3 KLF12 KLHDC8B KLHL3 KLHL8 KLRG1 KPNB1 LAMP2 LAMTOR4 LAT LAT2 LBH LCK LDHB LEF1 LETMD1 LILRA2 LILRB2 LIME1 LPAR2 LPAR5 LPIN1 LRPAP1 LRRC37A LRRK2 LRRN3 LSM10 LSM2 LSM5 LSMEM1 LSS LTB4R LY9 LYAR LYSMD4 MAN2A2 MANBA MANSC1 MAP3K3 MAP3K5 MAPK1 MATK MBD6 MBOAT1 MBOAT7 MCL1 MCM3 MCM6 MCUB MECP2 MED10 MEFV MEGF9 METAP1 METRN METTL1 MGAM MID1IP1 MIF MLH1 MLLT11 MLLT6 MME MMP9 MPHOSPH10 MPST MRPL24 MRPL39 MRPL46 MRPS12 MRPS24 MRPS26 MRPS27 MRPS9 MSL1 MSRB1 MTARC1 MTIF2 MTMR3 MTRFR MTX1 MTX3 MXD1 MYADM MYBPC3 MYO1F NACC2 NADK NAP1L4 NAXE NBEAL2 NCF2 NCF4 NCR3 NDUFS3 NELL2 NFIL3 NGRN NHSL2 NINJ1 NIPSNAP1 NKTR NLRC3 NLRC4 NLRP12 NLRX1 NOA1 NOL7 NOP53 NOP58 NOSIP NPL NR2C2AP NR3C2 NR4A2 NRBF2 NSFL1C NSG1 NSUN2 NT5C NT5C2 NT5E NTPCR NUCKS1 NUDT16 NUP205 NUP214 NUP37 NUP88 NXT1 OARD1 OCIAD2 OFD1 OGFRL1 ORAI2 OSBPL1A OSBPL2 OSCAR PACSIN2 PADI2 PADI4 PAGR1 PAICS PAK1 PANX2 PARM1 PATJ PCID2 PCNA PCNT PCNX1 PCTP PDCD2 PEBP1 PELI2 PFKFB4 PFKP PGAP3 PGD PHC2 PICALM PIGC PIGP PIK3IP1 PILRA PISD PLAAT4 PLAC8 PLAUR PLBD1 PLEKHB1 PLEKHF1 PLK4 PLOD1 PLPPR2 PLXDC2 PNMA8A POLD2 POLE3 POLR1E POLR2D POLR2H POLR3E POMGNT1 POP5 PPIH PPM1E PPM1F PPP1R15A PPP1R3F PPP2R5A PPP3CC PREX1 PRIM1 PRKCD PRKCH PRKCQ PROCA1 PROSER1 PRPS1 PSAT1 PSEN1 PSMA5 PSMG1 PSTPIP2 PTAFR PTEN PTK2B PTMA PTP4A3 PTPRCAP PTPRE PTPRN2 PUS1 PVRIG PWP1 PXK PXN PYCARD PYGL PYHIN1 QPCT QSOX2 QTGAL RAB11FIP1 RAB24 RAB32 RAB33A RAB3D RAB7A RABAC1 RAF1 RALBP1 RALGDS RAN RARA RASGRP3 RASGRP4 RASSF2 RBBP4 RCAN3 RELL1 RENBP REPS2 REXO2 RFC4 RFX5 RGCC RGL2 RIOX1 RMDN3 RNF125 RNF126 RNF130 RNF135 RNF144B RNF24 RNMT RNPC3 ROPN1L RP9 RPAIN RPGRIP1 RPL10A RPL14 RPL19 RPL22 RPL23A RPL36 RPL37A RPN2 RPP21 RPS15 RPS3 RPUSD2 RPUSD4 RRAGD RRM1 RRP12 RTL6 RTN3 RTP5 RUBCNL RUSF1 RXRA S100A11 SAAL1 SAE1 SAMD3 SASH1 SBK1 SCD SCPEP1 SDAD1 SEC61G SEL1L3 SELENOW SEMA4A SEMA4F SERGEF SERPINA1 SERPINE2 SETMAR SH2D1A SHISAL2A SIGLEC5 SIPA1L2 SIRPD SIRT7 SIT1 SKAP1 SLAIN1 SLAMF1 SLAMF6 SLAMF7 SLC11A1 SLC15A3 SLC16A10 SLC16A3 SLC16A5 SLC19A1 SLC22A15 SLC22A4 SLC25A15 SLC25A25 SLC25A4 SLC25A42 SLC31A2 SLC37A4 SLC38A11 SLC40A1 SLC43A2 SLC49A4 SLC6A6 SLC9D1 SLCO3A1 SMAD3 SMAP2 SMARCD1 SMPDL3A SMYD4 SNRPA1 SNRPF SNRPN SNURF SNX11 SNX27 SOD1 SOFU1 SRPRB SRSF2 SSBP4 SSH2 ST3GAL5 ST6GAL1 ST6GALNAC2 STAT4 STK17B STMN1 STMN3 STRN4 STX11 STX3 STX6 SULF2 SUSD3 SVIL SYK SYTL2 TACC3 TACO1 TAF1A TAF1C TAMM41 TARBP1 TARDBP TBC1D2 TBC1D31 TBXAS1 TCIRG1 TCTN3 TDRD9 TENT4A THAP11 THEM6 THEMIS2 TIGIT TIMELESS TIMM21 TIMP2 TKT TLE2 TLR4 TM6SF1 TMCC3 TMEM120A TMEM127 TMEM134 TMEM138 TMEM203 TMEM223 TMEM258 TMEM91 TMX2 TNFRSF13B TNFRSF8 TNFSF13 TOGARAM2 TOM1 TOMM22 TOMM40 TP53I11 TP53INP2 TPCN2 TPD52L2 TPST1 TRABD2A TRAF3IP3 TRAF5 TREML2 TRIB1 TRIM32 TRIM68 TRIOBP TRMT112 TSC22D3 TSEN34 TSHZ3 TSPO TSPOAP1 TSR2 TST TTC27 TTC3 TTC39C TTC4 TUBA4A TUBB TYROBP UBE2G2 UBE2T UBN1 UBR2 UBXN2B UEVLD UFC1 ULK1 UNC119 UNG UQCC1 URI1 USP3 USP32 VASP VAV1 VEGFB VMP1 VNN1 VPREB3 VSIR WDCP WDR47 WDR49 WHAMM WSB2 XPO4 XPO6 XYLT2 YME1L1 YWHAQ ZAP70 ZBED1 ZBTB34 ZBTB4 ZBTB9 ZC3HC1 ZDHHC18 ZFY ZMYM6 ZNF106 ZNF281 ZNF30 ZNF337 ZNF512 ZNF746 ZNF792 ZNF831 ZNHIT6 ZYX
Column: ddy198_supp_st_2.xlsx-Patient_vs_Control-Symbol
Caption: between carriers and controls (global FDR = 0.018) (Fig. 1, Table 2, Supplementary Material, **Table S2**)  Click here for additional data file

Genes (1045): ABCA1 ABCG1 ABHD14A ABHD2 ABHD5 ABLIM1 ABLIM3 ABTB1 ACAD11 ACOX1 ACP3 ACSL5 ACTN1 ACTR1B ACVR1B ACYP1 ADAMTSL1 ADARB1 ADCY4 ADGRE3 ADSL AEN AGO4 AGPAT2 AGTRAP AK1 AKR1B1 ALDH1A1 ALG9 ANGEL1 ANKRD13A ANKRD36B ANO9 ANP32B ANPEP ANTXR2 ANXA2R AOAH AOC3 AP3M2 AP4B1 APAF1 APH1B APLP2 APMAP APOBEC3D APOBR APRT AQP9 ARAP1 ARAP3 ARG1 ARHGAP19 ARHGAP27 ARHGAP9 ARHGEF3 ARHGEF40 ARID3A ARID5B ARL2 ARL4C ARPC5 ARPC5L ASAH1 ASB3 ASGR1 ASNS ATF7IP2 ATG14 ATG16L1 ATG16L2 ATG7 ATIC ATP6V0B ATP6V0E2 ATP6V1B2 ATP8B2 ATXN7L3B AVIL BASP1 BCAS4 BCKDK BCL11B BCL2 BCL6 BCL7C BEND5 BEST1 BIN1 BIN2 BLTP3B BMS1 BMX BOLA3 BRD9 BRIX1 BST1 BTBD6 BTNL8 BUB3 C12orf57 C19orf12 C19orf38 C1QBP C1RL C2CD2L C3orf62 C5AR1 C5AR2 CA4 CACNA2D3 CALM1 CAMK2N1 CARD11 CARD19 CARNS1 CBY1 CCDC102A CCDC17 CCDC85C CCL28 CCL5 CCND2 CCPG1 CCR7 CCSER2 CCT7 CD14 CD160 CD163 CD1D CD2 CD247 CD27 CD28 CD302 CD3D CD3E CD3G CD40LG CD6 CD63 CD7 CD79A CD79B CD81 CD8A CD8B CD96 CDA CDC16 CDC25B CDK19 CDK4 CDK5R1 CDK5R2 CDK5RAP1 CDR2 CDRT4 CEACAM4 CEBPD CEP162 CEP41 CEP95 CFAP119 CFLAR CFP CHIC2 CHMP2A CHRNA10 CHST15 CIB1 CKAP4 CLDN9 CLEC4E CLEC7A CMSS1 CMTM2 CNOT11 CNPY4 COP1 COPS7B COQ2 COQ3 CORO1C CPD CPPED1 CPQ CPSF4 CR1 CREBBP CRIP1 CRIP2 CRISPLD2 CRK CRTC3 CSF3R CSNK2A2 CTBS CTSS CUL4A CUTA CXCL1 CXCL16 CXCR5 CYB5A CYB5B CYLD CYP4F3 CYRIA CYSTM1 DAAM2 DAP3 DAPK2 DARS1 DAZAP1 DCTD DCTPP1 DDHD2 DDX24 DDX31 DDX47 DDX55 DDX56 DEF8 DENND11 DENND2D DENND3 DEXI DHRS7B DHRSX DIMT1 DNAJA3 DNAJB12 DNAJC30 DNAJC9 DNMT1 DNTTIP1 DOCK10 DOCK5 DOK3 DPEP2 DPEP3 DPH2 DPYD DUSP1 DYRK2 DYSF EBNA1BP2 ECHDC2 ECHDC3 ECI2 ECRG4 EEIG1 EGLN1 EGR1 EIF2B2 EIF2S3 EIF3D EIF3F EIF3G EIF3H EIF3K EIF4B ELP2 ELP3 ELP6 EML4 ENC1 ENO2 ENOSF1 ENTPD1 EOMES EPHA4 EPOR EPRS1 ERAP1 ERP29 ERV3-1 ESYT2 ETS1 EVA1B EVL EXT1 EXTL3 F11R F5 FAM131A FAM171A1 FAM174A FAM193B FAM241B FAM53C FANCE FAR2 FARS2 FASLG FBL FBXL13 FBXL16 FBXL2 FBXL20 FBXO21 FBXO31 FBXO32 FCGBP FCGRT FCMR FCRL3 FES FGL2 FKBP11 FKBP1A FLT3LG FMNL3 FNBP4 FOS FPR1 FRAT1 FSCN1 FTSJ1 FYN G6PD GAB2 GABARAPL1 GAR1 GDF11 GIMAP5 GIMAP6 GIPC1 GJB1 GK GLIPR1 GLIPR2 GLT1D1 GMPS GNB4 GNS GOLGA8B GOT1 GOT2 GPAT3 GPATCH4 GPD1L GPN1 GPR141 GPR18 GPR68 GRAP GRWD1 GSK3B GSN GTF3A GTPBP6 GZMK GZMM H2AC18 H2AC6 H2AJ H4C8 HABP4 HACD3 HADH HAL HECTD4 HECW2 HEMK2 HK2 HK3 HMCES HMGCR HMGN1 HNRNPA1L2 HNRNPH1 HPSE HS1BP3 HSDL2 HSPA1A HSPB1 HSPE1 HTRA1 IARS1 IBA57 ICAM3 ICMT ID3 IDS IFFO2 IFNGR2 IFRD1 IGF2R IKBIP IL10RA IL11RA IL17RA IL1R2 IL21R IL23A IL27RA IL2RB IL32 IL7R IMP3 INKA2 INPP4B INTU IQSEC1 IRS2 ITGAM ITGB7 ITK ITM2A ITPR3 ITPRIP JAML JDP2 KBTBD11 KBTBD7 KCNJ15 KDM4B KIAA0319L KIAA0513 KIAA0586 KIAA1191 KIF1B KIF27 KIFAP3 KLF12 KLHDC8B KLHL18 KLHL3 KLHL8 KLRG1 KPNB1 KRTCAP2 LAMP2 LAMTOR4 LAT LAT2 LBH LCK LDHB LEF1 LETMD1 LIG1 LILRA2 LILRB2 LIME1 LIN7A LPAR2 LPAR5 LPIN1 LPXN LRFN3 LRMDA LRP3 LRPAP1 LRRK2 LRRN3 LSM10 LSM2 LSM5 LSMEM1 LSS LTB4R LTBP3 LTBP4 LY9 LYAR LYSMD4 MACF1 MAGED1 MAN2A2 MANBA MANSC1 MAP3K3 MAP3K4 MAP3K5 MAP4K1 MAPK1 MATK MBD6 MBOAT1 MBOAT7 MCL1 MCM3 MCM6 MCOLN2 MCUB MED10 MED29 MEFV MEGF9 METAP1 METRN METRNL METTL1 METTL17 METTL26 MFGE8 MFSD1 MGAM MID1IP1 MIF MINDY1 MLH1 MLLT6 MME MMP9 MPHOSPH10 MPST MRPL16 MRPL24 MRPL39 MRPL46 MRPS12 MRPS24 MRPS26 MRPS27 MRPS9 MS4A14 MSL1 MSRB1 MSRB3 MTARC1 MTIF2 MTMR3 MTRFR MTX1 MTX3 MUTYH MXD1 MXD3 MYADM MYBPC3 MYC MYO1F MYO5A NACC2 NADK NAP1L4 NAXE NBDY NBEAL2 NCALD NCF2 NCF4 NCR3 NDST1 NDUFS3 NELL2 NFATC2IP NFIL3 NFS1 NGRN NHS NHSL2 NINJ1 NIPAL3 NIPSNAP1 NKTR NLRC3 NLRC4 NLRP12 NLRX1 NOA1 NOL7 NOP53 NOP56 NOP58 NOSIP NPIPB12 NPIPB5 NPL NR2C2AP NR3C2 NR4A2 NRBF2 NRG1 NSFL1C NSG1 NSUN2 NSUN7 NT5C NT5C2 NT5E NUCKS1 NUDT16 NUP205 NUP214 NUP37 NUP88 NXT1 OARD1 OCIAD2 OFD1 OGFOD1 OGFRL1 ORAI2 OSBPL1A OSBPL2 OSCAR P2RY8 PABPC4 PACSIN2 PADI2 PADI4 PAGR1 PAICS PAK1 PANX2 PARM1 PASK PATJ PAXX PCED1B PCID2 PCNT PCNX1 PCSK7 PCTP PDCD2 PDE7A PEBP1 PELI2 PFKFB4 PFKP PGAP3 PGD PHC2 PICALM PIGC PIGP PIK3IP1 PILRA PIP4P2 PISD PJA1 PLA2G7 PLAAT4 PLAC8 PLAUR PLBD1 PLCG1 PLD6 PLEKHB1 PLEKHF1 PLEKHG3 PLOD1 PLPPR2 PLSCR3 PLXDC2 PLXNA3 PNP POLD2 POLE3 POLR1E POLR2H POLR3E POMGNT1 POP5 POU2AF1 PPIH PPM1E PPM1F PPP1R15A PPP1R16B PPP1R3F PPP2R5A PPP3CC PPP4R1 PRAG1 PRAM1 PREX1 PRIM1 PRKCD PRKCH PRKCQ PRMT1 PROCA1 PROSER1 PRPS1 PSAT1 PSEN1 PSTPIP1 PSTPIP2 PTAFR PTEN PTP4A3 PTPRCAP PTPRE PTPRN2 PURA PUS1 PVRIG PWP1 PXK PXN PYCARD PYGL PYHIN1 QPCT QSOX1 QSOX2 QTGAL RAB11FIP1 RAB24 RAB2A RAB32 RAB33A RAB3D RAB7A RABAC1 RABL2B RAF1 RALBP1 RALGDS RAN RARA RASA3 RASGRP3 RASGRP4 RASSF2 RBBP4 RBL2 RBP7 RCAN3 RELL1 RENBP REPS2 REXO2 RFX5 RGCC RGL2 RGS19 RGS2 RHOB RILPL1 RIOX1 RMDN3 RNASE6 RNF125 RNF126 RNF130 RNF135 RNF144B RNF24 RNMT RNPC3 RNPS1 ROPN1L RORA RP9 RPAIN RPGRIP1 RPL10A RPL19 RPL22 RPL23A RPL36 RPL37A RPL38 RPP21 RPS15 RPS2 RPS3 RPS4X RPUSD2 RPUSD4 RRAGD RRM1 RRP12 RRS1 RTBDN RTL6 RTN3 RTP5 RUBCNL RUNX3 RUSF1 RUVBL1 RXRA S100A11 SAAL1 SAE1 SAMD3 SAP30 SASH1 SBK1 SCPEP1 SDAD1 SEC61G SEH1L SEL1L3 SELENOM SELENOW SEMA4A SEMA4F SEPTIN1 SEPTIN6 SERGEF SERPINA1 SERPINA10 SFXN5 SGSM2 SH2D1A SHISAL2A SIGLEC5 SIPA1L2 SIRPD SIRPG SIRT7 SIT1 SKAP1 SLA SLAIN1 SLAMF1 SLAMF6 SLAMF7 SLC11A1 SLC12A6 SLC15A3 SLC16A10 SLC16A3 SLC16A5 SLC19A1 SLC22A15 SLC22A4 SLC25A15 SLC25A25 SLC25A4 SLC25A42 SLC31A2 SLC36A1 SLC37A4 SLC40A1 SLC43A2 SLC49A4 SLC6A6 SLC7A6 SLC9D1 SLCO3A1 SMAD3 SMAP2 SMARCD1 SMARCD3 SMIM3 SMN1 SMPDL3A SMYD4 SNRPA1 SNRPF SNRPN SNU13 SNURF SNX11 SNX27 SOD1 SOFU1 SORBS3 SPAG9 SPOCK2 SPTBN1 SRM SRPRB SRSF2 SSBP4 SSH2 SSH3 ST3GAL5 ST6GAL1 ST6GALNAC2 ST6GALNAC6 STAT4 STK17B STMN3 STRN4 STX11 STX3 STX6 STXBP5 SULF2 SUN2 SUSD3 SVIL SYK SYPL1 SYTL2 TACC3 TACO1 TAF1A TAF1C TAMM41 TARBP1 TARDBP TBC1D2 TBC1D31 TBXAS1 TCF7 TCIRG1 TCTN3 TDP2 TDRD9 TECR TENT4A TFB1M THAP11 THEM6 THEMIS2 TICAM2 TIGIT TIMELESS TIMM21 TIMM22 TIMP2 TJP3 TKT TLE2 TLE5 TLR4 TM6SF1 TM9SF2 TMCC3 TMEM120A TMEM127 TMEM134 TMEM138 TMEM203 TMEM223 TMEM252 TMEM258 TMEM91 TMX2 TNFAIP2 TNFRSF13B TNFRSF1B TNFRSF25 TNFRSF8 TNFSF13 TOGARAM2 TOM1 TOMM22 TOMM40 TP53I11 TP53INP2 TPCN2 TPD52L2 TPST1 TRABD2A TRADD TRAF1 TRAF3IP3 TRAF5 TRAPPC2 TREM1 TREML2 TRIB1 TRIM32 TRIM68 TRIOBP TRMT112 TRRAP TSC22D3 TSEN34 TSHZ3 TSPO TSPOAP1 TSR2 TST TSTD2 TTC27 TTC3 TTC39C TTC4 TUBA4A TUBB TUG1 TYROBP TYSND1 UBASH3A UBE2G2 UBE4A UBIAD1 UBN1 UBR2 UBXN2B UEVLD UFC1 ULK1 UNC119 UNG UQCC1 URI1 USP24 USP3 USP32 VASP VAV1 VEGFB VMP1 VNN1 VPREB3 VSIR WDCP WDR33 WDR4 WDR47 WDR54 WDR59 WDR6 WHAMM WSB2 XPO4 XPO6 XYLT2 YAF2 YME1L1 YWHAQ ZAP70 ZBED1 ZBTB24 ZBTB34 ZBTB4 ZBTB9 ZC3HC1 ZDHHC18 ZDHHC8 ZMYM6 ZMYND15 ZNF106 ZNF281 ZNF30 ZNF329 ZNF337 ZNF395 ZNF419 ZNF428 ZNF512 ZNF526 ZNF746 ZNF792 ZNF831 ZNHIT6 ZRSR2 ZYX
Column: ddy198_supp_st_2.xlsx-Patient_vs_Carrier-Symbol
Caption: between carriers and controls (global FDR = 0.018) (Fig. 1, Table 2, Supplementary Material, **Table S2**)  Click here for additional data file

Genes (170): ACOT13 ADAMTSL1 AKR1B1 ANO9 AOC3 APOBEC3D ARHGAP27 ARID5B ARMCX2 ASAH1 ASB3 ATIC ATP8B2 BCL2 BIN2 C2CD2L CAMK2N1 CCDC17 CCDC85C CD2 CD3E CD6 CD63 CENPM CLEC7A CNOT11 COQ2 CORO1C CRK CUL4A CYLD DDX24 DEXI ECRG4 EEF1AKMT3 EIF2S3 ELP3 ERAP1 EXOSC9 FAHD2A FAM131A FAM13A FAM162A FASLG FBXL16 FKBP1A FLT3LG FYN GDF11 GINS3 GJB1 HECW2 HMCES HNRNPA1L2 HPSE HSPE1 IFFO2 IL32 IL7R KBTBD7 KDR KRTCAP2 LRFN3 LRP3 LRRC37A LSM5 LTBP3 LTBP4 LY9 MAP3K4 MCOLN2 MECP2 MED29 METRNL METTL17 MLLT11 MRPL16 MSRB3 MUTYH MYO5A NCR3 NFATC2IP NFS1 NHS NOP56 NOP58 NPIPB12 NPIPB5 NT5C NTPCR OFD1 OGFOD1 P2RY8 PASK PCED1B PCNA PCSK7 PLK4 PLSCR3 PLXDC2 PLXNA3 PNMA8A PNP POLR2D PPM1E PROCA1 PSMA5 PSMG1 PTK2B PTMA RAB2A RALGDS RFC4 RGS2 RHOB RNPC3 RNPS1 RPL14 RPN2 RPS4X RTBDN SAP30 SCD SELENOM SEPTIN1 SEPTIN6 SERPINA10 SERPINE2 SETMAR SFXN5 SGSM2 SLAMF7 SLC16A10 SLC38A11 SMAD3 SMIM3 SMN1 SMYD4 SNU13 SPAG9 SPTBN1 STMN1 STXBP5 SUN2 TBC1D31 TDP2 TFB1M TJP3 TLE5 TM9SF2 TMEM252 TRADD TRAF1 TRAPPC2 TREM1 TSPOAP1 TSTD2 UBASH3A UBE2T UBE4A UBIAD1 WDR49 WDR6 WSB2 YME1L1 ZBTB24 ZFY ZNF30 ZNF419 ZRSR2
Column: ddy198_supp_st_2.xlsx-Carrier_vs_Control-Symbol
Caption: between carriers and controls (global FDR = 0.018) (Fig. 1, Table 2, Supplementary Material, **Table S2**)  Click here for additional data file

Paper: PMC6097013
